Paper: PMC5664832
Source: Rummagene, which extracts columns of genes from supplementary tables. Genes are given as human symbols even where the study used another organism, and not in the table's order.

Column: 40104_2017_211_MOESM2_ESM.docx-0-Gene_Symbol
Caption: RNA sequencing produced a total of ~334 million reads with an average of **2**  Differential gene expression results. BaseMean is the average of all samples expression profile after normalization; lfcSE – standard error from log2FoldChange; padj – P-value adjusted after correction of BH-FDR for multiple tests (DOCX 26 kb)
Genes (109): ACSF2 ADAM9 ADAMTSL1 AGO4 ALOX5 ARHGEF12 ARMC12 ASPN ASXL1 ASXL2 ATP5PB ATP5PF BLTP3A CAMK1 CAMSAP1 CBFB CD244 CDA CDPF1 CEACAM1 CENPH CLIC5 CRYM CXCL14 DENND5B DNAL1 ECM1 EEF1D EEIG1 EIF6 EMC4 EZH2 FAM20C GABARAP GDF7 GEMIN7 GPI GRIA3 HEATR5B HIPK1 HIRIP3 HSPE1 IDH3B JAML KRT9 KYAT3 LRCH3 LZTR1 MGAT5 MGST1 MRPS31 MYL3 NAA20 NAA38 NDUFB3 NPAT NUDT17 PAQR8 PDE8A PDXK PEPD PHF20L1 PI15 PIAS1 PIK3R3 PM20D1 PPP1R1C PSMB4 PTCH1 PTCH2 RANGRF RBM48 RGCC RPL22 RPS2 RPS27 RUNX2 RWDD1 S100G SBNO1 SCAMP1 SIPA1L2 SLC38A1 SLC41A1 SNRPD2 SNTB1 ST8SIA4 STON1 STRAP STX4 STXBP4 SUB1 TAF2 TBC1D9 TET3 TGDS TMEM169 TRMT9B TRPM3 TTC7A UBE4A UPK3BL1 VASH2 XRCC5 ZCCHC12 ZFP91 ZNF135 ZNF618 ZUP1
